Paper: PMC7995851
Source: Rummagene, which extracts columns of genes from supplementary tables. Genes are given as human symbols even where the study used another organism, and not in the table's order.

Column: TMDN_6_1899075.nxml--Code
Caption: might adulterate the product. The results were shown in Figure 7 and summarized in **Table 4**  Results of species identification in commercial GGEC productsG1G2G3G4G5G6G7G8G9G10G11G12G13G14
Genes (8): WHR1, BAG6, PRB3, C6orf47, PPT2, CLIC1, GPANK1, MSH5
